Source: Rummagene, which extracts columns of genes from supplementary tables. Genes are given as human symbols even where the study used another organism, and not in the table's order.

Genes (48): MUC17 WDFY4 PCLO DSCAM THSD7B CSMD3 SPHKAP NRAS DNAH7 TTN PTPRT LRP1B ANK3 RP1 MGAM MROH2B DNAH8 USH2A ADGRV1 MUC16 WDR87 OBSCN SCN10A FAT4 DCC FLG MXRA5 DNAH5 APOB TRA FAT3 BRAF XIRP2 CACNA1E GRIN2A TENM3 CSMD1 ZFHX4 DNAH9 PKHD1L1 HYDIN CSMD2 UNC13C TERT PAPPA2 NEB PREX2 DNAH3
Column: CAM4-13-e70199-s001.docx-0-Gene

Genes (19): CSMD3 ANK3 CSMD1 FAT4 APOB DNAH8 DNAH7 BRAF PCLO FLG MUC17 DNAH5 ADGRV1 USH2A PKHD1L1 RP1 TTN LRP1B MGAM
Column: CAM4-13-e70199-s001.docx-2-B

Paper: PMC11378355
